Paper: PMC10133496
Source: Rummagene, which extracts columns of genes from supplementary tables. Genes are given as human symbols even where the study used another organism, and not in the table's order.

Column: fbioe-11-1143866.nxml--m6A_protein
Caption: genes involved in various cellular processes, such as proliferation, differentiation, and migration of cells (**Table 1**)  Current research progresses of m6A methylation in wound healing, hypertrophic scars, and keloidsIGF2BP2IGF2BP3METTL3Mettl14YTHDC1FTO
Genes (5): IGF2BP2, FTO, METTL3, IGF2BP3, YTHDC1
